Paper: PMC6683355
Gene lists read by software from the paper's tables and supplementary files (Rummagene). Names were converted to human gene symbols, whatever the organism studied; row order is not kept.

Column: 13071_2019_3650_MOESM1_ESM.docx-0-Transcript_id
Caption: Mannheim, Germany. The specific quantitative primers for 8 transcripts are listed in Additional file **1**  Additional file 1: Table S1. Primer sequences of the 12 transcripts selected for qRT-PCR. Table S2. Sequencing data quality summary. Table S3. GO and KEGG enrichment results for the differentially expressed genes. Figure S1. Relationships between the modules and samples. Figure S2. Topological overlap heat map of the gene co-expression network
Genes (6): ADK, CBR3, GALE, GALK1, GALT, SLC13A2

Column: 13071_2019_Article_3650.nxml--Gene_name
Caption: and the expression level showed an increasing trend in the four proglottid types (Table **2**)  Differentially expressed lipid transport-related proteinsFABP1_1FABP1_2FABP1_3FABP2_1FABP2_2SCARB1ACSL4ACSL1ACACASLC13A2SLC22A6-BSLC10A6SLC22A5
Genes (7): ACACA, ACSL1, ACSL4, SCARB1, SLC10A6, SLC13A2, SLC22A5
